Gene lists read by software from the paper's tables and supplementary files (Rummagene). Names were converted to human gene symbols, whatever the organism studied; row order is not kept.

Genes (6): EGLN1, EGLN2, EGLN3, EPAS1, HIF1A, HIF3A
Column: evae183.nxml-Table_1-Gene; evae183.nxml-Table_2-Homolog

Paper: PMC11370800
